Paper: PMC12709540
Gene lists read by software from the paper's tables and supplementary files (Rummagene). Names were converted to human gene symbols, whatever the organism studied; row order is not kept.

Column: SC-017-D5SC07762A-s001.pdf-0-Unnamed_1
Genes (15): RPS15, RPS20, RPS19, RPS21, RPS24, RPS5, RPS16, RPS26, RPS13, RPS17, RPS23, RPS18, RPS27, RPS25, RPS28
